Gene lists read by software from the paper's tables and supplementary files (Rummagene). Names were converted to human gene symbols, whatever the organism studied; row order is not kept.

Genes (8): CCL5 CXCR4 ERBB2 HPRT1 KRAS NEDD9 UBE2C VEGFA
Column: pone.0093934.s002.doc-0-Gene
Caption: family member C (RhoC) were designed by use of Primer Express v3.1 (Applied Biosystems; **Table S1**)  qPCR primers used in this study. (DOC)  Click here for additional data file

Paper: PMC3974821
